Paper: PMC10799903 (part 1 of 2)
Source: Rummagene, which extracts columns of genes from supplementary tables. Genes are given as human symbols even where the study used another organism, and not in the table's order.

Column: 41467_2024_44958_MOESM1_ESM.pdf-3-Unnamed_0
Genes (14): PSMD3 SLC7A5 RPL14 IGF2BP1 VIM HLA-A MVP NT5E ITGB1 SLC3A2 TLN1 RPL15 ALDH1A1 CFL1

Column: 41467_2024_44958_MOESM1_ESM.pdf-3-Unnamed_5
Genes (11): DYNC1H1 HNRNPA1 STRAP G3BP1 RPS13 PSMC5 PSMD2 FLNA YBX1 RPL7A CCT2

Column: 41467_2024_44958_MOESM1_ESM.pdf-8-Unnamed_0; 41467_2024_44958_MOESM6_ESM.xlsx-Supplementary_Figure_4b-Unnamed_0
Genes (7): YBX3 YBX1 G3BP2 PABPC1 G3BP1 IGF2BP3 IGF2BP1

Column: 41467_2024_44958_MOESM4_ESM.xlsx-A549_Ultra-Unnamed_4
Genes (522): PSMD1 RPLP2 CFL1 TUBB8 DARS1 TUBA1A RPL35 PKM MARCKS ZC3HAV1 RHOA PRKDC CTSD AGRN NAP1L1 TPM3 RPL11 MACROH2A2 IARS1 GNB2 ARF6 ALDH3A1 ACLY ECM1 CORO1C WDR1 SPP1 FHL1 RNF213 ASNS MVP ILF2 SEC23A TMED10 ANXA11 BASP1 DDX1 TAGLN2 RPLP0 TPM1 PAICS SLC2A1 SERPINB12 EIF5A AHNAK RPS3 SYNCRIP CTNNB1 PARP1 BPNT2 G6PD PVR PRSS23 RPL3 JUP HSPB1 GPRC5C RPS6KA3 RRAS2 RPS7 CCT3 CA12 RPS16 RAB7A RPS9 CPNE3 ARHGDIA CAD MSN KPRP PSMD12 TSPAN14 IQGAP1 H1-4 PRDX6 PSMC3 RPS15A NT5E ALDOC CCT4 XRCC6 TM4SF1 CTNNA1 PARVB RPS17 STOM RPL15 EPHA2 ALB COL6A1 ABCC1 AKR1B10 ITGA5 PFN1 CPNE2 TUBA1B KIF23 KARS1 PYGB ITGA3 ACTN4 ARL8B CLIC1 CD44 YBX1 FLOT1 POF1B PODXL COPA HNRNPH1 G3BP1 STRAP RPL23A PTGFRN STXBP2 AKR1B1 EIF3A RPL4 RAB11B CCT2 ITGB5 GGT1 OASL CD81 UGDH GSDMA PGK1 ENO1 AP2B1 DSP MYH10 P4HB ANXA6 VAMP3 YWHAB RPL10 SLC16A1 RPSA PDCD6 HSPD1 HLA-A CAPN1 PPP1CB RPL14 KPNB1 SEPTIN7 RPL21 MYH9 HNRNPC NPM1 GDI2 TFRC PSMA1 UBA1 CCT5 ILK LTF RAP1B TM9SF3 LAP3 LMNA PTBP1 H2AZ2 PSMA6 S100A7 DPYSL2 PSMC5 UBR4 RAB5C DHX9 MYOF CALML5 HSP90AA1 RPS18 TOP1 RAN MYO1C VDAC1 C1QTNF3 ITGB3 PSMC1 ATP2B1 H2BC12 ANXA3 MYADM LAMC1 HNRNPA2B1 ITGA2 PSMD3 SND1 HNRNPL CAPN2 STX4 H4C1 CSDE1 CCT6A PKP1 CASP14 NPTN EIF3C THBS1 YWHAE TGFBI RHOG TSPAN4 DDX6 EZR EIF2S3 EIF3B RPS2 IMPDH2 ABCF1 GCN1 RPL30 ITGB1 RPL5 AARS1 TMED9 CD151 PGAM1 PSMD11 PSMA3 EEF2 PDIA3 RPS3A HNRNPK S100A16 S100A10 NME2 LDHB MYO1E GLG1 KIF5B STEAP3 TGM3 SLC3A2 NQO1 LAMP2 RPL12 PYGL CAT CCT8 PABPC1 RPS13 RAB10 SDCBP RPL23 H2BC11 CAP1 ITGAV RPS5 PSMD4 CAPZA2 ACTR2 RPS20 YBX3 AHCY CANX GNAS PFKP IST1 RPL7A ACO1 XRCC5 RUVBL2 PSMD13 SPTBN1 RTCB PRDX2 M6PR HABP2 GNAI3 S100A8 RACGAP1 TGM2 PSMA7 VCP PFKL ALDH1A1 ALDOA FASN AKR1C1 PARP4 RAB1A PURA ASS1 FERMT3 HTRA1 RPS24 TM9SF2 RPS26 EEF1G HSPG2 USP9X RAB35 GANAB SFPQ RPL18A RUVBL1 ACTR3 CSNK2A1 PRDX1 PSMB1 RPL10A TGM1 RPL13A EIF3L MARS1 PSMB3 RPL7 YWHAZ RPL8 RPS14 NCCRP1 ANXA7 BSG IPO7 CSTB H2AC14 LDHA LOXL2 CCT7 GNB1 ATP1A1 ANPEP HNRNPA3 LAMA5 PPIA SSBP1 PPP1CA MACROH2A1 YWHAG C8B PSMA4 CD59 GALNT2 EFHD2 APP PSMC4 PCBP2 TUBB4B CNBP COPB1 FLNB ATP1B3 EXT1 ATIC RPS12 COL18A1 RAC1 TCP1 TXN STRA6 HNRNPA1 SLC2A3 GSTP1 GGCT MAPRE2 YWHAQ RPL27 CTNND1 TPP2 SARS1 PLXNB2 RACK1 TLN1 LGALS3BP MFGE8 RAB2A NACA ACTA1 MID1 LRP1 SPTAN1 ALDH3B1 CD9 NCKAP1 EHD3 H3-7 A2ML1 G3BP2 CDSN S100A14 GPRC5A LIMS1 SBSN OAS3 FLNA RPS8 C1QBP IGF2BP1 IGFALS GALK1 PCBP1 TUBB TPI1 RPL18 HNRNPU IGF2BP3 LMAN2 FLOT2 MTHFD1 STIP1 TKT EPB41 ITGB4 HSPA4 RRAS HSP90AB1 EPRS1 SQSTM1 SLC44A1 RPL17 RTN4 FAM3C H2AC21 KTN1 RPN1 BLMH TXNRD1 SERPINB3 PDCD6IP RPS27A CLTC ACE2 DSG1 CALR PSMD6 HSPA1A SLC1A5 HSPA5 ABCC2 S100A9 ADAM10 GSR VIM RPS4X FN1 CD109 HSP90B1 DYNC1H1 TUBA4A CNP ANXA1 PSMD7 ARPC1B DSC1 COPG1 RBM3 ITGA6 GGH HSPA2 CSTA RPL32 GPI RPS6 DYNC1I2 PSMD2 ANXA2 ADAM9 ANXA4 EIF3I GNAI1 SEPTIN2 MRC2 RPL28 RPL35A ISG15 PSMC6 HSPA8 PEBP1 TPM4 RPL6 AKR1C2 DNM2 CLU PIP OLFML3 VPS35 FTH1 MYO1B ARF3 ANXA5 RPS11 GNAI2 TSKU CD63 TRIM47 BROX EIF2S2 ACTN1 PSMB5 ARG1 CAV1 EIF2S1 EIF4A1 S100A4 APOBEC3C HLA-B TSPAN6 H3C15 KLK7 DNAJA1 MELTF SLC7A5 GAPDH PSMB4 DDX3X RARS1 DCD ACTG1 RAB6A AZGP1 PGD PA2G4 GARS1 LAMB1 SERPINB4 GOLM1 VCL ATP5F1B EGFR

Column: 41467_2024_44958_MOESM4_ESM.xlsx-Calu-3_Ultra-Unnamed_4
Genes (1052): CACYBP SYTL4 TOLLIP ST14 PSME2 DIAPH1 ARHGAP1 GSTM3 GPRC5A EEF1G SNAP23 ACLY RARS1 PHLDA1 EHD1 KIAA1549L UBA2 PSMD14 CKAP5 CANX RUVBL2 UGDH ATP1B3 RPL6 SH3BP4 ADK CCT7 QSOX1 RPS11 STX2 XRCC5 NIBAN2 NPTN PSMC4 M6PR DDT TUBA1B YWHAB IGF1R GNAQ CCN1 YWHAE RPS4X CYRIB MYO1B LGALS3BP UBA1 RNF128 CHST4 PARP14 CLIC4 LY75 RAB10 USO1 EPB41L1 NCKAP1 PRKAG1 RPS15 RTN4 RUVBL1 GCA STX4 H3-7 PARP9 ANXA3 DOP1B ALDH9A1 LNPEP MCM2 TJP1 PTPRK HSP90AA1 PCBP1 TM4SF1 TNIK GRB2 MAP4K4 FLOT2 AKR7A2 CHMP2A RPS6 NPC1L1 VAMP8 PKP2 KPNB1 CHMP3 CSNK1A1 C6orf132 SMS DDR1 PRMT1 PSMA3 G6PD RHOA RBBP7 ACTL6A DDX3X RPL30 GSPT1 ACTR2 ANXA13 B4GALT1 S100A6 ROR1 SOD1 HLA-DRB3 MINK1 SSB TUBB TOP2A IFITM3 CD44 PVR ERBB2 VPS28 EPHB2 ACOT7 GALNT2 PHGDH PSMC3 SF3B3 DHX15 MAPRE2 YWHAH PCDH1 VPS35 EGFR PEF1 PYGB CTNNB1 MOB1A RAB22A RPL10A NUCB1 SERPINB1 DSTN TM9SF3 MDH1 PSMC6 F3 G3BP1 YWHAQ DNAJA1 ARF6 ARFGEF1 CSNK2A1 RHPN2 SLC5A1 FLNA RAB13 CCT3 GNB1 ATRN NAPG EIF4A1 BAIAP2L1 INPP4B RPS13 PLD1 BST1 EIF3L CAPNS1 EPHA3 FXR1 LIN7C AGRN ALDH3B1 ABI1 LAP3 CARM1 TRAF2 DDB1 EFR3A SEPTIN7 RPS5 TRIM25 RPL22 PSMD2 NME2 PLXNB2 PDIA4 WARS1 TAOK3 TSPAN6 TPP2 GNA11 PKM ITGB6 CCT5 CD2AP EIF2S2 LDHA TMC4 OTUB1 H2AC25 ADD1 RPS10 CCT2 NUP37 MUC5AC WASL HS3ST1 NPNT FN1 EEA1 CDCP1 AFDN ABCB1 QDPR BCAP31 PACSIN3 SRGAP2 MCM7 TTYH3 GIPC2 ISG15 EEF1A2 CHMP1A CFL1 PDE8A CHMP5 PARD3 RHOC LTA4H ULK3 AP1G1 CCT6A COPB2 CD151 TPT1 RSU1 RIT1 ARPC4 TAGLN2 H1-2 PHLDA2 AKR1C3 ITGB5 STRAP PTPRB STIP1 CSNK1G3 PI4KA SEPTIN9 APPL2 TPI1 CAND1 FYN CD14 LAMB3 LARS1 SLC44A1 CFTR VPS4A CPNE8 TSPAN1 IQGAP1 NPEPPS PDCD6IP CLDN3 GEMIN5 SRSF1 TALDO1 TMEM59 RAB14 LCN2 GLG1 PTPRJ PAK4 VILL SPTBN1 PLXNA1 CPNE3 DNAJC5 EIF5A SNRNP200 NOSTRIN CEMIP2 CDH1 ITGA1 MYO6 SLC1A1 PA2G4 ACP1 STK10 TEP1 CEACAM5 NMT1 CEACAM6 YBX1 CDC42 NAP1L1 MARVELD3 SPINT2 ACSL4 ADGRE5 OSBP GPI NLRP2 HNRNPF PRPF19 MBLAC2 LRRC57 ARRDC1 CMPK1 MVB12A PROM2 PSMA4 YWHAZ PFN2 RACGAP1 CAPS RAB5A MVP SLK DAG1 ANXA11 EML2 CHMP4C KIF23 USP14 PYCR3 HSPA9 HLA-B LMAN2 ITGAV ARHGAP12 WDR82 RAB7A ITGB8 EPS8L2 EPCAM SBSN GNAI2 ARCN1 PREP OSTF1 PRXL2B VPS36 ILK SERINC3 RPL32 PSMC5 F11R LAMA3 DDX6 COPA ADGRF1 RPS27A PAICS KIF5B SNX2 RPL11 TJP2 MARK2 WASF2 SLC12A2 CCT8 RPS3A IDH1 VPS45 SCAMP3 MON2 VPS37B QARS1 ARHGAP18 ICAM1 APOBEC3C ALDH1A3 RHOB HSH2D ATP11A CARMIL1 CDC42BPB PSMA7 GNA14 MLF1 CCNY ANLN PLAU MARS1 CYFIP1 NRP1 MX1 PSMD6 CTTN TUBA4A DKC1 SPAST RACK1 MYOF DNAJC13 CELF1 MUC1 CSRP1 THEM6 MYL6 PPIB RAB1A RPL5 HSP90B1 DNAJB1 AGL ITCH NUDCD1 DOCK9 BROX ALCAM RALB DYNC1I2 YKT6 RTN3 TAOK2 EIPR1 PRSS8 STAT1 RAB34 VASP FLNB SLC12A7 OLA1 LAMB1 SRC RAB11B ACTN1 PYGL GOLIM4 MYH14 AURKA CHMP2B PALS1 FKBP4 VTA1 APRT SLC3A2 CCM2 PPA1 RPS17 RAB27B H2AC21 DARS1 NT5E H2AJ PSMD11 DYNC1H1 CAV1 ADH5 FAM3C GALK1 RHOF ATP1B1 UBE2L3 TPM1 DNAJB11 RPSA RPL18 HUWE1 RAP2B CEP55 GART PTPRF PARP4 GCN1 HMGN4 HSPB1 EPS8L1 XPO5 CD55 COPG1 EPS8 EZR SPTAN1 ALDH7A1 EML4 TMC5 GMPS SNX18 SH3GL1 PURB OCLN RAC1 ESD MAPRE1 MAP1LC3B TXNRD1 VPS4B GNAI3 GPC4 FLII RRAS2 UEVLD WDR1 LAMC1 RPS26 AARS1 YARS1 SMPDL3B GJB1 PSMA2 SEC23A MTAP SEMA7A MGRN1 GNAI1 GSTP1 DLG1 CNP C1orf116 ARPC1B ATP2C1 ACE2 GMDS SPOCK2 NHSL3 TBC1D10A CASK STXBP2 HNRNPA1 DSP OAS1 GRHPR MDH2 HSPD1 EIF4A2 RDX CAPN2 PSMD3 ATIC CORO1B RAB5C PACSIN2 ATP1A1 LGALS9 CYB5R3 PLCB3 GNA13 LYN CBR1 EPHB4 RPL23 SERPINA3 GPR39 CSDE1 RAB2A ACTR3 STOM EIF3C PSMB1 ITGB4 PPP1CA RPS12 PARP1 ENAH HERC4 RPLP0 CD276 AIMP1 HIP1R CNDP2 AP2A2 MST1R RAB21 EEPD1 CSE1L GYS1 ANXA6 EIF3D STK3 TTLL12 HGS SEC11A CKAP4 JAK1 PSMB8 RPS9 PITPNB TACSTD2 SQSTM1 STXBP1 HSPH1 MOXD1 GPRC5C PRPS1 DNASE1L1 SLC7A5 USP6NL MBP RPS3 RPS23 FKBP1A RPL17 HLA-A CD47 RPL8 RHEB EIF4G1 RAB35 RANBP1 LGALS4 CACNA2D1 SNX33 STAMBP LRRC47 TMBIM1 TARS1 GBP1 DNAJB6 MAT2A H2BC12 NAPA PSMD7 ANXA1 RAB8A ADCY3 KIAA0319L NONO CORO1C CEACAM1 CHMP4B ACTA1 TSPAN15 OAS3 RAB5B ANXA7 SEPTIN2 TFRC GANAB IL1RAP TEKT4 MYADM HINT1 ARF3 EEF2 HSPA4 XRCC6 SLC1A5 ALB PRDX1 ACTG1 PARD6B C11orf52 USP9X PRKCI TMED10 ANXA4 CAB39 SLC16A1 CAPN7 OAS2 AHNAK CLU ARPC3 EIF2S3 RCC2 PDCD6 CPD TMA7 HNRNPD CALR RPS15A CAPN6 STX3 HSPG2 DNAJC7 EIF3I DTX3L LPP FDPS CLDN4 PKP3 MITD1 RAP1B G3BP2 GSN CAPZB FN3KRP PRDX2 PCMT1 MPST NAA15 ITGA2 NARS1 SFN EPS8L3 HSP90AB1 MCM6 TGM2 DSG2 CDK1 ALDOA PABPC1 EIF3M RAB25 PPIA RPL10 RPS8 PDIA3 PGD AKR1B10 PGAM1 LIMS1 PRSS23 H4C1 LMNA CAD LAMP2 IMPDH2 LDHB PROM1 CC2D1A NEDD8 PATJ GGT1 PSMA6 CD46 SET IARS1 NEDD4L MUC13 PDXK RALA DNAJA2 CCDC50 EXOC1 ENO1 SCAMP1 LAMA5 CD59 GALNT3 NCK2 NQO1 ADAM10 TOM1 VPS25 EIF4A3 GNB4 EIF2S1 RPL35A CD63 EIF3A PRDX4 HNRNPK UBASH3B STK25 JUP CAPN5 PTGES3 PGK1 AIDA SRI PCNA ARHGEF39 PPL KRIT1 PGM1 S100A13 STK24 SND1 CXCL5 CCNB1 RPS20 RAB1B SLC6A14 CHMP6 SLC19A3 GPRC5B RPL15 HYOU1 EVPL PLS1 CDC50A PTP4A2 PDIA6 S100A16 LASP1 NNMT NANS TINAGL1 BZW2 GIPC1 TES MELTF CSNK1G1 PSMB10 ANXA2 ITGB1 PSMA1 PROCR ZDHHC5 PLEC NBEAL2 CSTB GJC1 SLC44A4 MFGE8 STARD3 FRK ARPC1A MTHFD1 ITGA3 HNRNPA2B1 MSN LHFPL2 AP2M1 MEAK7 RAB8B FGFBP1 PTPRA SERPINB5 HLA-DMB TRAF4 LGALS3 NAMPT RPL26 RPL13 SLC44A2 SMAD5 RTCB H2AZ2 UNC13D PNPO CAPZA1 TM9SF4 DDAH1 PDLIM5 KRAS TSG101 SF3B1 APEH FASN H2BC5 ACE GRK6 PRDX6 RPL27 PFKP MME TM9SF2 MYH9 CHMP4A STAM2 GULP1 ANXA5 CAPN1 STK26 DBNL RAB23 MAPK13 RARRES1 ST13 RPL7 ANO6 LMAN1 MGAM2 DCPS HSPA8 CYB5R2 MAPK1 H2BC21 GDI2 ATP2A2 SHMT1 TKT P4HB VCL MYO1E IQGAP3 ACAT2 TBCA RPL7A ADGRG1 ACTN4 S100A10 KARS1 ACACA HMGN2 ADGRG6 CTDSP1 SNRNP40 RPL27A PPP2R1A FARSB PLEKHB2 AHCY RPN1 PSMB7 VCP CHMP1B ADAM9 VAT1 NF2 LSM4 MEMO1 ATG16L1 TCP1 CD109 STMN1 FSCN1 HNMT LSR GRB7 PLPP2 GOLPH3 CLTC ATP2B1 CLINT1 COPB1 YWHAG PPP2R2A SIRPA TLN1 HSPA5 CTNNA1 PSMB5 IGF2BP3 RPL18A UGP2 NUCLEOLIN AP2A1 YES1 RAB11FIP1 CNBP PICALM BSG B3GNT3 HLA-C CLIC1 H1-5 RAB6A TICAM2 RPS2 SLC20A2 SDCBP2 BAIAP2 SEPTIN11 TXN RP2 HMGCS1 RRP9 ERBB3 MYO1D VTCN1 SLC2A1 EPHA2 ITGA6 NPM1 MACC1 PTPRH HSPA1A PSMD1 TPM3 DPYSL2 CBLC RPL4 RNF213 RHOG GARS1 FLOT1 ARPC2 NCEH1 PFN1 SEC23B PFKL RPS18 CTPS1 HNRNPU GFPT1 PTGFRN ABCE1 DPP4 GNB2 SDC4 CTNND1 IPO7 PPP2CB PSMC1 TOM1L1 MYRF COL18A1 PPP1CB GPM6A CRYZ RAN SRGAP1 CLDN23 ALDH1A2 PRKDC ATP9A EPB41L2 VWA1 MYO5B APLP2 CAP1 TOP1 H1-0 GAPDH MCM4 DHX9 GSR RRAS EHD2 PRKCA UBA6 DDX17 TSPAN8 WIPF2 VARS1 DIP2B GNAS FOLR1 TUBB4B PLSCR1 EPN1 BAIAP2L2 SORD CDC37 NHERF1 AP2B1 EPRS1 MET CCT4 TAOK1 DDX39B MYO1C RPS16 PLK1 TRIM28 PTPN23 LAMC2 EEF1D TLNRD1 FABP5 CD9 SDCBP CPNE1 EHD4 MACROH2A1 ARHGDIA HYAL2 S100A11 TJP3 RPL37A IST1 RPL3 EIF3B PTTG1IP DDX1 ZC3HAV1 PDCD10 RASA1 ITGB3 RPL21

Column: 41467_2024_44958_MOESM4_ESM.xlsx-ACE2_Capture-Unnamed_4
Genes (436): DNAJA2 PPIA TM9SF2 TECR RAB7A NCCRP1 DDX6 NQO1 MYO1B MGAT4B ZC3HAV1 CCT5 PSMD6 RPL14 GARS1 PABPC4 BSG AKR1C2 CBR1 RUVBL2 PSMC4 DSC3 ALOX12B EPB42 MAN1B1 FAM120A MELTF NME2 EPB41 MPP1 GLUL RPS11 CAV1 HSP90AB1 MTHFD1 LGALS3 KPNB1 HSPG2 HSPA1A ANXA5 VCL TMED10 SERPINB3 TINAGL1 TGM3 RPL21 ABCC3 PTBP1 KIF5B EIF3L WDR1 DDX39A UGDH COPA CKB MCM2 IQGAP1 RPN2 RPL7 H4C1 RUVBL1 NPTN ANXA6 ENO1 SLC3A2 RPS9 CNP PSMA6 YWHAB PRMT5 UBA1 ITGB1 ATIC HSPB1 RPS29 CSDE1 FABP5 DSP CCT6A CCT4 ALDH3A1 S100A14 RPSA DYNC1H1 RAB1B SPTB DSG1 RPS26 LCN2 RPL27 ILF3 ANXA11 TPT1 SPTBN1 RPL8 S100A16 RPL15 VPS35 APOBEC3C KLK13 H2BC14 ATP2B1 STRAP PPIB MAB21L4 LAMA5 COPG1 IDH1 ATP1A1 RPL17 PSMC5 ABCE1 ACTR2 HAL S100A10 ACBD3 MYH9 MATR3 RAB10 RPN1 DHX15 TGM5 GSDMA PKP1 MAPK1 LMAN2 ACLY CLTC ATP5F1A SEPTIN2 PABPC1 AKR1B10 CRYZ AHNAK S100A7 ANK1 SULT2B1 PNP TARS1 RPL30 EIF5A RPS3A EVPL EIF4A1 PGAM1 HNRNPDL RPS6 SLC7A5 RPL23 AZGP1 HSPA8 PRKDC S100A11 GART RPL3 IPO7 SERBP1 MVP TCP1 DDX3X SERPINB12 PLEC RPS2 SERPINB13 PSMC2 HNRNPH1 SFN EZR ARG1 FASN CPNE3 EEF2 PFN1 TALDO1 PSMC1 IVL G6PD GPI DSTN ITGA6 PLS3 PSMD7 TM4SF1 PGD RPL6 A2ML1 CCT7 TRIM25 CFL1 RPL4 CCT2 AKR1C1 POF1B YWHAE HSPH1 PRMT1 ADAM10 TLN1 RPS16 HLA-A ANPEP PSMD13 MSN TREX2 TXN FAM3C HNRNPU LTA4H RPLP2 MOV10 XRCC6 ITGB5 PSMD12 EIF2S3 FLOT1 EPRS1 HNRNPL ATP6V1A PFKP SLC25A5 KPRP CNBP TFRC LAMB1 RPLP0 RPS13 ALDH3A2 ARF4 PSMC6 NUDT21 ANXA4 FSCN1 FLNB ARPC2 MYH14 KHDRBS1 RAB21 CSTB RACK1 GALNT7 PSMD3 XRCC5 PGK1 PREP SYNCRIP DSC1 ARF3 ASNS VAT1 HNRNPA2B1 PSMB5 DPYSL2 RAB6A EPHA2 VARS1 ACTG1 KLK7 ITGA3 TUBB CD9 RPS20 BASP1 ITGA2 DDX1 RAB5C IGF2BP1 TUBA4A TUBB4B PIP GLG1 CTSD LGALS3BP TTLL12 SPTAN1 HSPA5 HNRNPA1 PKM PRSS3 SARS1 CD151 S100A8 PSMA5 PRDX1 ACE2 GSTP1 PDIA3 SEC23A TUBA1B CAPZB PRDX6 LDHB RPS8 SBSN RPS15A LMNA G3BP2 VDAC2 NPM1 CKAP4 ALDH1A1 CLIC1 NACA H1-2 ACTA1 CSTA QARS1 DCD FHL1 G3BP1 CD59 MMS19 MTUS1 YBX3 PRNP RAB11A CES1 LDHA YBX1 BST1 LOXL2 RAN TGM1 ACTN4 SLC2A1 BCAP31 PRDX2 BLVRB CA12 ARPC4 ATP5F1B GBA1 RPS3 RPL38 HMGA1 MARS1 PSMD2 GALNT2 PDCD6IP GCN1 CCT8 QSOX2 RPL7A SLC4A1 GALNT1 ABCC2 HSP90AA1 RTN4 GNAI3 TKT BPNT2 SLC1A5 PEBP1 DHX9 HNRNPK SERPINB4 ALDOC GGCT S100A9 DNAJA1 PSMD11 VIM YWHAZ TPI1 RPL18 DNM1L NT5E CALM3 AGRN PPL SERPINB5 TGM2 PSMD1 NAP1L1 TRIM29 RPS27A CRABP2 LAMC1 NAMPT MDH1 GSR ABCC1 CASP14 RPS4X GAPDH CTSB RPL5 SFPQ CCT3 EGFR RPS12 COL18A1 ALB CAT AKR1B1 BLMH H2AC14 FLNA GSN PFKL IARS1 CDSN CALML3 ACTN1 PODXL JUP VCP ANXA2 RBM3 GDI2 CAD TPM3 LNPEP VDAC1 OAS3 CALML5 CSRP1 RAB2A EEF1G ANXA1 HNRNPA3 PPP1CA CTSV IDE PSMA1 PSMB3 APRT CANX MYOF PPP1CB P4HB MDH2 PCBP1 IMPDH2 RNH1 AHCY S100P

Column: 41467_2024_44958_MOESM6_ESM.xlsx-Figure_1f-Volcano_Plot_-_A549-ACE2
Genes (355): RPL13A RPL23 TMED10 RPS8 SLC3A2 EEF2 PCBP2 JUP XRCC5 YWHAG RPS3A NT5E CTNNA1 RAB7A YBX3 S100A8 P4HB CAD GNB2 GNAI1 OAS3 SERPINB3 RPS16 H2AC14 PLXNB2 PPIA ARPC1B DHX9 MYO1C S100A9 HSP90AA1 RPL8 RPS26 ITGA3 CCT6A ATP1B3 ITGB1 ANXA6 GSR EEF1G TUBA1B FLNB TUBB4B SPTBN1 HNRNPA1 RPS3 ACTN4 COL6A1 ADAM9 ENO1 ARF3 KTN1 ALDH3B1 GPRC5A CPNE3 PSMC1 RPL10A HSP90B1 FTH1 NAP1L1 SEPTIN2 FAM3C DPYSL2 LDHB PARVB HNRNPA2B1 EZR PKM STRA6 ACTA1 BROX HLA-B MYH9 ACO1 PSMC4 PTBP1 KIF5B RAP1B EIF3C PSMB1 AHCY EIF2S3 CD9 PKP1 PAICS EPHA2 TM9SF2 GGT1 DSG1 RPS14 CCT8 CCT2 SYNCRIP CAP1 UGDH STRAP ATP2B1 SEPTIN7 ITGB4 LGALS3BP ITGB3 AKR1B1 CNP TPP2 GNAI2 PSMC3 RPL4 SLC2A3 APOBEC3C PSMD1 DNAJA1 ANXA1 HSPB1 FERMT3 SBSN PSMD4 TPM4 MARCKS LAMA5 DSC1 AZGP1 CPNE2 TXN OLFML3 RUVBL1 HSPG2 PRDX1 APP RHOA RPL17 COPB1 RUVBL2 PDCD6IP EHD3 GPRC5C BPNT2 DCD TRIM47 CCT7 PSMB3 HNRNPH1 HNRNPC GDI2 AGRN CD44 MVP GSDMA CASP14 CD151 CFL1 ATP1A1 ITGA6 TSPAN14 PSMD6 PSMB5 HSPA5 TOP1 YWHAB RPL3 VPS35 KARS1 H4C1 DSP TGM2 FASN TKT PSMD12 RPS11 HSPA8 RPL35A WDR1 ITGAV CLTC SERPINB12 EIF3A AKR1B10 FLNA CTNNB1 H1-4 CAPN2 VIM ANXA4 VCL EIF4A1 ANXA5 RPL6 MSN RPL18A HLA-A CAV1 RPL15 RPS5 SQSTM1 CCT3 TAGLN2 EIF3L RPS18 YWHAQ RPL30 ZC3HAV1 DDX6 YWHAZ UBR4 DDX3X PDIA3 YBX1 SLC1A5 RPS6 FLOT1 CLIC1 RAC1 RPS4X C8B RAB5C TUBA4A C1QBP MELTF ANXA11 CCT4 YWHAE PSMD3 SND1 TPI1 GNAS NPM1 STOM RPLP0 ANXA2 TM9SF3 LMNA ALDOA IMPDH2 PARP4 NQO1 CCT5 RPS27A VCP ALDH1A1 RPL7A HSPA1A LAMB1 AHNAK PGAM1 MACROH2A1 PARP1 TCP1 H3C15 RPL10 RAN PSMC5 GAPDH IQGAP1 HNRNPK SPTAN1 RPS17 PSMD2 TSPAN6 UBA1 GNB1 MYOF PSMB4 SDCBP PSMA3 PRDX6 G3BP1 COPA EIF5A TGM3 CORO1C RPLP2 PFKP GALNT2 ATIC LIMS1 RAB2A PPP1CA RPS9 RPL7 HSP90AB1 NME2 ARF6 ANPEP CSNK2A1 PCBP1 DYNC1H1 ACLY SLC2A1 PABPC1 LAMC1 CA12 TLN1 PSMA7 ARHGDIA CLU RPS13 CD109 CALR IGF2BP1 HNRNPA3 H2BC12 RPS20 RPL14 G3BP2 RAB6A ILF2 PFN1 CSTA DARS1 ITGB5 KIF23 PGK1 ACE2 PTGFRN RPL5 MTHFD1 TFRC ILK RTN4 AKR1C2 ARG1 GALK1 XRCC6 IGF2BP3 ITGA2 BSG RPS24 ADAM10 TGFBI ACTR3 RPL18 PDCD6 BLMH RAB10 G6PD SLC7A5 COL18A1 HSPA4 ACTG1 BASP1 ABCC1 FN1 CAT RHOG RPL21 ALDH3A1 HSPD1 RPL27 RRAS LDHA HNRNPU GPI TUBB KPNB1 RPS2 EGFR

Column: 41467_2024_44958_MOESM6_ESM.xlsx-Figure_1f-Histogram_-_A549-ACE2
Genes (99): PARP4 RPL4 G6PD CD9 FAM3C CCT4 RPL18 AKR1B10 EEF2 BASP1 CCT3 DPYSL2 DNAJA1 ACTN4 HNRNPA1 CCT6A RPL7 AKR1C2 EIF5A RPS16 ITGB1 RPS26 RPS14 G3BP1 BSG HNRNPU RPLP0 RPL27 RPS18 HNRNPH1 RPS13 CCT8 MYOF MYO1C RPL23 RPL7A HSPA4 DYNC1H1 ANXA4 ANXA1 GNAI1 RPS11 RPS2 GALNT2 ANPEP RPS24 PPP1CA RPS4X ALDH1A1 COL18A1 NPM1 RPL5 SLC1A5 FASN ACTN1 G3BP2 HNRNPC CD44 H2BC12 CAD ALDH3A1 NQO1 SPTBN1 CCT5 SLC3A2 MVP RPL14 H1-4 TPP2 RPS9 TGM2 AGRN RPL3 PABPC1 CA12 HMGA1 ANXA11 ADAM10 ITGA3 RPS3A CAV1 GNAS EGFR PFKP SLC7A5 HSPG2 GGT1 EZR EIF4A1 CCT7 RPL17 MACROH2A1 CCT2 RAB6A TCP1 YBX1 UGDH HNRNPK ACLY
